Gene lists read by software from the paper's tables and supplementary files (Rummagene). Names were converted to human gene symbols, whatever the organism studied; row order is not kept.

Genes (198): PPP1R1B MLH1 COMT MAP2K6 BLM CDKN2C TPH1 AURKA DRD5 ATM CD44 TLR9 LHPP GALNT1 TPH2 ST8SIA2 BUB1B PIK3R2 BRCA2 MAD2L1 TNFSF10 TECTA FAS APEX1 ST8SIA4 EGF MSH6 TRAF6 BCL2L1 POFUT3 E2F1 GCNT1 GSTP1 POFUT4 ST3GAL6 DDC IL2 IL36R GALNT16 ARHGDIB XRCC2 ST8SIA3 ST6GALNAC4 E2F3 BCL2 HCLS1 IL1A AGTR1 GALNT4 ST6GALNAC3 DACT1 ST8SIA5 GRB2 DIAPH1 HTR4 GIP GALNT2 NRG1 GALNT6 VEGFA ST6GALNAC1 DRD2 ST3GAL1 PIK3R1 MAPKAPK2 SOS1 CD14 GLT6D1 HTR2A XRCC1 BRCA1 MRPL35 BAX HTR1B NFKB1 EPHX1 ST8SIA1 FOXI1 CST2 DRD1 CD209 USP2 MAPK14 LCT AIRE FUT9 TMPRSS2 EGFR ERCC6 RET PTGER4 GALNT10 OR2A14 GALNT13 ST6GALNAC2 GALNT3 GALNT14 BCL6 CD82 ERCC4 CCNA2 PARP1 FUT4 HTR1A ST6GALNAC6 GALNT5 RB1 ST3GAL5 FUT5 SLC6A3 IL15RA CDC25A CDK4 FOS XRCC4 NME4 EYA4 MMP2 ST3GAL4 FUT8 MED23 ST6GAL1 MRC2 GSTZ1 VPS37C MDM2 AKT1 NFKBIA MBL2 APC LIG3 GALNT8 PIK3CB TP63 CYP2E1 DBH GCNT3 TH PTEN NAT1 DRD4 CDK2 MSH2 HIF1A APAF1 GALNT12 DRD3 CCND3 FUT1 FASLG FANCA BCR ST6GALNAC5 SLC6A4 CYP17A1 HDAC2 XRCC3 NME1 RELA PTTG1 MSH3 STAT1 LIG4 GFRA3 MAP2K4 HPSE ERBB2 MTHFR TERT XPA BRAF OR5I1 CYP1A1 TLR4 HDHD3 SOD2 WRN RAD54L PCNA ST3GAL3 BRMS1 CA14 LIG1 C1GALT1 NAT2 MMP3 RELN BCKDHA GALNT15 CASP3 RECQL CLDN8 ALDH6A1 XPC CASP9 CYP2D6 CDK6 CYP2A7
Column: 1471-2164-10-338-S3.doc-0-Gene_region
Caption: We analyzed a total of 2 **3**  Additional file 3List of gene regions used in this study. SNP pairs refers to all possible SNP pairs within each gene region; mean SNP pairs is the average number of SNP pairs actually used per population after dropping those with MAF < 0.05. Abbreviations: CAN, cancer-related genes; GLY, genes involved in glycosylation; IMM, genes related to pathogen recognition and/or immune response; PSY, genes involved in neurotransmission or neurodevelopment; and others, genes belonging to other diverse functional categories  Click here for file

Paper: PMC2723139
